Gene lists read by software from the paper's tables and supplementary files (Rummagene). Names were converted to human gene symbols, whatever the organism studied; row order is not kept.

Genes (1789): TFPI2 SEC31A TFAP2A NCR3LG1 ZNF692 SNX32 SPRR2A RAB6B FGF11 BLZF1 DTX2 H2BC12 IFI44 IL13RA1 MYEF2 GNPDA1 SC5D HELB ADGRE2 BAG2 FYN DUSP2 CD70 TUBA1A RSPH1 SLC35D2 TPD52 SLC38A9 UBE2W OTUD3 ARNT2 SIDT2 LAMA3 HBP1 CCDC112 TMEM45A ST6GALNAC2 C1orf74 MAFB LACC1 LIG4 HLA-DQB1 ELP2 TBC1D4 PTPRJ ABCC2 NAMPT GUF1 MAP3K13 ANXA1 B2M MPZL2 BMAL2 RAB12 LATS1 RFNG PTPN1 DGKH CASP8 TNFRSF25 MAPKBP1 TYSND1 IMMP2L ZNF337 TSPAN11 MAPK6 FOXK1 RBM47 ZMIZ2 DBN1 MIMS2 ARHGEF3 CTSL ZNF37A ATP6V1A ZNF195 PIM2 GLDC IFIT1 ZNF91 CCND2 GAL SEMA4B MAGI1 IRGQ RHBDL2 COQ10B SLC37A3 SFXN3 TYMP SAA2 OSBPL1A B3GNT3 TUBGCP6 ANKRD27 NPHP4 ETS1 SEMA3E PDCD4 GALNT14 UBR5 SPATA13 POP1 LPXN YPEL2 IBTK ATP6V1C1 KCTD11 UBN2 IRF6 B3GNT5 STEAP3 MAX SLC39A10 SH3BGRL3 PCBP4 IRF2BP2 CLCA4 EHF SPRR2D SHC1 TVP23B GBP6 ZXDB SMIM10L2A NOD2 TMEM67 LYPLAL1 SKIC3 MTAP EIF2S3B ARRDC4 CMTR2 IFIH1 ZFYVE9 PROCR KDM4C COBL PLA2G4E DECR1 MPHOSPH6 PALM2AKAP2 NPEPPS KRT6C FBXO25 PPP4R4 MON2 MYO1B VAT1 HLA-B N4BP1 EVI5 MAN1A1 SAMD5 WDR11 MTF2 MUC19 GPATCH2L PTDSS2 NDRG1 LTN1 FERRY3 MAT1A DCUN1D5 EIF3J MFN1 SLFN5 PLCL2 DUSP16 KLF10 CARD6 GDF15 SLC35F5 TOP2B SEL1L3 FHIT ANKZF1 KYNU CYFIP2 LTBR RGL2 SLC18B1 TINF2 MLXIP WDR19 MBOAT2 FYTTD1 GJA1 SENP6 CBR4 GLTP PCNX2 CUL9 ZMAT3 LIMA1 PICALM RLIG1 CCDC14 RHCG OXSR1 RSAD2 ABTB3 ZDHHC21 DLG1 ZNF750 POU2F2 CELF2 DMTF1 KLHL17 NT5E NBEAL2 ABCE1 PLEKHG1 ABHD14B LARGE2 LAMTOR3 DENND1A RHOBTB1 SRPX2 ZMYM6 WDR89 RAPGEF4 MRPS35 SSB ITPRIPL2 SCARB1 HERC5 SLCO4A1 ALG2 TPP2 NMD3 ANGEL1 RTTN AGFG1 OLR1 GDPD1 ATP6AP2 SLC38A2 TMED4 ESPN CAPN12 PEDS1 RAP1GDS1 HCAR3 ZFP36 BOD1L1 VDAC2 LPAR3 KLHL24 PRSS8 METTL8 BEX2 PAG1 DOCK4 HLA-DRA CD74 DNTTIP2 ZNF451 CCNDBP1 SH3KBP1 ZP3 MISP WDR75 DSTN VWA2 CYLD GANC ECE2 TUSC2 SH3BGRL2 SAA1 CTSB DOCK5 DYRK2 LRRC8B NDUFAF7 DYNC2I1 IZUMO4 PAX8 TXN GRB14 ZNF300 FAM110C DDHD1 PTGS2 SMG1 SLC2A12 SP110 KLHL28 FAM193B ABCC1 POC1B UAP1 RREB1 PLAU JRKL IL1RN CAMKMT ADAM12 CCDC88C TIGD2 ELF1 ODC1 GRHL3 ASB2 MICAL2 LPIN3 SRD5A1 MARS2 PTPRF NRIP1 LZTFL1 TGFB1 CEPT1 PCMTD1 UBC ATP7B ICAM1 S100A6 CXCL11 GLS CD46 FOXA2 MTA1 S100A7A VAMP3 RINL BKGD PIK3IP1 TLR3 NOAZFP B4GALNT4 SRSF5 TP53INP1 ABCA12 FRMD8 CSTB ZNHIT1 TMEM69 STARD10 ZBTB33 PIK3C3 MLLT11 GOLT1B HINT3 ITPR1 POLR1B SNAPC3 FCHO2 LYN STK26 SORBS2 GM2A STRIP2 PRKCI MORC3 ASAH1 TMEM132A LYPD3 KIF9 MAP9 PNISR TENT5A TMEM33 CALHM5 NFKBIZ SOCS2 C1S EXOC4 GPX3 RNF14 ANO9 RGS12 TRAP1 AKR1B1 SOD2 PI3 MAPK11 A2ML1 ME2 IFNGR1 PTRH1 CLDN12 MFSD12 RANBP2 PINK1 DEPP1 GOLPH3L BNIP3L UCHL5 TRNT1 DDX21 GPD1L FCHO1 DDX60 PLEKHG3 EIF3E EIF4A2 PFKM ZNF616 ACTR6 ATP5MK MGST1 CBX3 BACH1 MIB2 CYB5A CERS3 DTX4 GHR CYB5R2 RECQL5 LACTB WDR35 WWC1 ATOX1 DYSF STK25 GSDMA ALDH1B1 SP140L NUS1 TCAF2 DENND4C SPRR1A PABPC3 SRPK2 GOLGA7 MCTP1 EDNRA LDAF1 XPOT MAPK8IP3 LDHA MYO1D ITGB1 ANKRD13B TUBB2A ME1 GGT1 RRP1B ZNF841 SBNO2 SERPINB3 NCOA3 IFIT3 IL1R2 CLPX MBTD1 SLC1A6 WASF3 OAS2 TRAF4 ZC3HAV1 FSTL5 SYNPO NFKB2 TGIF2 MARK1 HEPHL1 PDZK1IP1 SLC16A1 DENND2C FRRS1 DNHD1 SRFBP1 CA9 PACC1 KIF3C CSNK1E PGF L3MBTL3 UQCRB MAP7D2 NECTIN4 GYG1 RLF TBKBP1 RABGAP1L LRRC4 KRT4 CLCN7 PRDM15 ESCO1 IARS2 TICAM1 MZF1 RHBDF2 ZNF559 TIGAR SERPING1 CXCL16 LYSMD2 PLD6 SLC9A7 LAMA4 ARFGEF3 FBXW11 SEC61G ERO1B USP53 RNF152 CIMAP1B SPOCK1 MRPL50 CA12 RGS16 CES3 PPP2R2A PDCD11 CSF3 IL18 ARL8B RTCA JMY RP1 GRPEL1 EXOC3 S100P ZNF761 WSB1 NR1D1 CCDC71L ARRDC3 ATP6V1G1 YEATS2 USP20 SLC35A1 FERMT1 DAPP1 ADM RPL36A MOAP1 SPPL2B MYCBP CAPRIN2 COL16A1 ARLN CTTN GGT6 GBE1 CHMP1B ACVR2B RMDN2 IL6 S100A7 BCLAF3 PLOD2 YBX3 RAB29 MAML3 TM4SF1 ACVR1B MRGPRX3 LGMN CHD7 NFXL1 DNAJC10 TMEM91 SLITRK6 IER5 ABHD17C E2F5 TMX3 TREM1 TMEM154 SLC25A37 TAF4B APLP2 PGM2 OPTN PRPF40A EIF5B IER2 HIF1A RUNDC3A GJB4 DNAJB5 ISG15 RMND1 GTF3C6 SLC6A8 ZNF790 ENTPD3 BICD2 POLG SUGP2 IL1B KPNA6 ZUP1 TMEM87B STRAP SLC75A1 NLK PALD1 CYTH1 ZNF516 PTCD3 DPYSL3 ERRFI1 ARL14 ADCY7 GNG12 GFM2 DDX49 NHSL3 PRR5 ZNF160 PTAFR ACAP3 ZC3H12C TET3 FGF5 IGFBP3 DNAH5 DNAI3 RPL41 SLFN12 ATAD1 PROM2 PGLYRP4 DNAI4 ANGPTL4 CAB39 MTHFD2L MTURN SBNO1 CLTCL1 CCDC186 SAMD9L MFSD1 ULK1 GPR15LG CLDN7 ARL5A CDH13 NAPB ZNF28 CITED2 STK4 PGLYRP3 SCAMP1 KCNK3 TENT2 SHANK3 PHKA1 PAQR5 MATCAP2 DDX31 THBS3 SLC25A36 EFNA1 RAB40B H1-2 ESRP2 TMEM131L WDR47 SELENOT VEZT ZFC3H1 SEC63 RFX5 CEP170B FGD6 PTGES3 NUDT11 DOCK3 WIPI2 ATG7 STEAP1 SUPV3L1 FZD6 TNFRSF10A KIF3A BLTP1 SMAP1 CIPC CCDC3 CDCP1 DMXL1 STAP2 CDHR3 REXO2 CXCL2 DIS3 PARVB KLF6 PPA1 KRT6B ERCC5 ARAP2 BLMH MGLL AGTPBP1 PMPCA ATP6V0A1 CD58 NDFIP1 ALS2CL HAS3 ERCC8 GPR155 ARRDC2 FABP5 CUEDC1 KIF16B C2CD4A OLAH PRRG1 PLAUR SPRR1B DENND3 ELOVL7 SYT7 MYCBP2 MYO5B PGK1 IL33 CYP4F11 POLR1D C1QTNF6 MARK3 DSCAM HYDIN EDN1 SIK1 TPRG1L IL1A TSPO DGAT1 HES2 PREPL RND3 BNIP3 POF1B LARP1B VNN1 RALGAPA2 STOM TFB2M ZNF816 SLC25A20 MYL5 NUDT4 L1CAM POMP INO80B UBLCP1 HERC6 VPS13C AP5Z1 VPS13A PAM SNAPC4 ZNF556 TRIB1 RAB25 DNAJC12 WRAP73 SLC37A2 SERPINB13 KDM4A NUDT19 TNFAIP8 NFS1 CDK6 ANKRD22 AASDHPPT TTYH3 MYSM1 MAMDC4 DEPTOR SBDS ICA1 DUSP1 SERPINB1 LGALS8 ATF3 SGPP2 KPNA3 VPS8 IPPK ZDHHC9 TMEM59 RAB38 URB1 BTRC GJB2 MAOA OCIAD2 TRIM36 KIAA1549L INHBA TSLIG3A ANK3 SLC25A39 CRCT1 LAPTM4B DPCD ARHGAP32 PHF6 ZCCHC14 SULT2B1 TLR2 PML CYB5R1 RELB FUCA1 LRATD1 VWDE DDX60L TSNARE1 ATP11C FBLIM1 KANK3 NSUN2 OSBPL2 GBP4 NHERF2 SLC39A6 RNASE7 JUN ASAP1 PDK1 GRB7 MEAK7 EPN2 EPB41L5 H4C16 KLF7 COG6 COL5A2 HOMER2 EDEM3 PACS2 COX6C CETN2 EPB41L4B ZBED2 LCE3D ZNF587 GAA BMP2 MCCC2 IL17RE GSE1 TUG1 MAP3K10 UBALD1 JAK3 SAT1 BRWD1 MR1 FBXO41 FTH1 GSPT1 SNX14 TRIAP1 H2BC5 EIF3M FBXO44 ZNF770 GNAL LIF MYO5A HDAC9 BZW2 RGS2 TRIM52 EGFL7 PEX26 CMIP SYK P4HA1 MAPK13 TMEM79 EAF1 ALOX15B GADD45A LYLDT1 PYGL PLEKHM1 ADAM17 ERICH1 RAB31 CDHR1 SAMD9 UBE2Q2 ZNF605 TGFBI SLC2A13 DOCK6 NEFM SRP19 ADGRE5 ZNF350 IZUMO1 PRDM1 ITGAV NGLY1 SUSD6 ZNF571 SFT2D1 GPR153 SNX33 TRIM9 PLEKHN1 GNPTAB OSBPL7 ANKRD42 USP15 IFI44L CABYR SLC35G2 DCAF17 RUFY3 TLL2 BTG1 TAX1BP1 ACTR2 EPHX4 RIT1 ERCC1 POLR3G USP45 VWA8 CCDC66 KRT75 STX1A CXADR SULT1A1 RNF125 BBS12 TUBAL3 FASTKD5 TULP4 ADA RMP64 ZNF808 OVOL1 PLTP LRBA FANK1 CAPNS2 PFKFB4 AHNAK2 IPO7 ADD2 KDM3A TMEM156 UBE2H BSPRY STC1 EFL1 DHX36 ERP44 MRPS6 HTRA2 FHL1 JKAMP SNX13 DIAPH2 NFE2L3 BOK ESR2 PEX3 KCNK1 TMPRSS13 AFF1 H4C8 PHEX NCK1 H2AC6 CUX1 IER3 GID4 MACIR SIAE NIBAN1 MICALL2 BID NIT2 SERPINB2 CCNE1 ODR4 MCC PGM2L1 DUSP11 SLC30A7 FNTA NOCT ATP9A TRIM13 APC2 SLC6A6 AFDN EGLN3 SOX4 RRAD EXD3 DDB1 HSD17B1 PCSK1N PLCH2 ABITRAM KLF8 PANX1 RBM33 GYS1 KDM7A TNFSF15 SUCLA2 CLCA2 CTXN1 STAT6 TSC22D2 FHIP1A ZNF561 SLIT2 ANKS6 CMPK1 ABRACL PGAP1 SEMA6A KCNC4 HES1 RRN3 LRRC8D LCN2 IL36G INSIG2 PARP12 ITGA6 SLC28A3 OGA SLC35F2 HAGHL ATXN7L3B ADAM8 MAP3K7CL ZNF420 PLA2G4A KIF26B EPB41 ZNF614 LETMD1 NLN CNOT6 RESF1 UBXN7 SEMA4G TSPAN1 GIGYF1 PON2 TOR1AIP2 AKR1C1 FAN1 UBE3C PHLDB2 GREB1 MDM2 LYPLA1 LRIF1 ACADVL RAP2B SH2D2A APOL1 CDK20 MGST3 KREMEN2 GSTA4 RAB8B KIAA1671 ASS1 ARHGEF7 LAMB3 PLA2G12A ANKS1A RAB24 ITM2B ZBTB11 RB1CC1 MLLT3 PTPRM NAA35 ARFGAP1 STK36 SUGCT PRKAB2 ZNF283 ACTA2 NIPSNAP3A VPS37B DNASE1L1 STX16 SPATA18 PRSS21 TMPRSS11F RPL23A ASB6 PTPN12 SORD FKBP1A IFIT2 MROH6 CFH SCP2 CSMD3 FLNB DAP3 FAM13C MINK1 VPS13B SREK1IP1 CPLX1 GTF3C3 GRN MKRN1 SPG7 ZSWIM8 PWWP3B UBE2E2 UFM1 PROS1 VAPA GLS2 ACP5 FOS IL20RB PCMTD2 LAMP2 NPDC1 VEGFA MYC SH3GLB2 IFI6 IKZF5 BEX4 SCN2A EXOC1 LRP1 RNF44 DDX5 GEMIN5 DGKQ OGT PARP9 HSPA4L TNFRSF8 ALDH3B2 VLDLR SLC6A15 ERO1A PIK3CD NAV3 CCDC93 GNPDA2 P2RX5 PWWP2B USP35 ERN1 TMBIM1 SRPK1 OASL PMAIP1 MT-ND6 CYGB GAREM1 SMPDL3B TMEM86A EIF2S3 CLDN1 NKAPD1 SERPINB7 GPI COL5A3 IFT20 SLC11A2 SYNGR2 COQ8A SBSN EPAS1 KCNK6 CALM2 TMOD2 SFXN4 PSAP SH3TC1 PPIL4 SPATS2 GRINA CXCL10 MAST4 RCAN1 UBFD1 TASOR2 CRYBG2 FAM117B FNBP4 ICAM2 EEF1AKMT3 LINS1 MRPS30 ABL2 ZNF404 TBC1D30 MMP3 FAM162A JUNB RMND5A MACC1 RAI14 MT-ATP8 COL17A1 SPHK1 NSMF DOCK9 SLAMF7 ALDH1A2 IMPDH1 GRAMD1A FAM174A BIRC2 TMEM45B AHCYL2 USO1 HMOX2 S100A8 BARX2 EREG PWP1 IQANK1 IPMK ITGAM NIPA1 CCNL1 UCHL3 PHYKPL NIPAL4 CEP43 CWH43 BIK CCDC6 CITED4 TMEM167A AUH HACD4 TDRP COPB1 CFAP69 KDM4B TMC6 ZFYVE1 NEU3 FOSL2 AEBP2 CDK7 ZSWIM4 TEX10 TAF13 EPHA8 SIAH2 DUS1L CCDC78 RRAGC ECPAS RHOQ RP2 MIOS PSMA2 WDR3 TGM1 RBL2 MTSS1 WNT9A HLA-DRB1 MX1 OAS1 GCC2 COL27A1 SLC16A9 IL13RA2 PNPLA6 USP36 ASCC3 TSPYL1 OBSCN DHX34 SOCS3 LTA4H AP3M1 NOMO1 HILPDA RCL1 BAZ1A LDB1 ATG16L2 NPNT GRSF1 ZNF121 PRSS3 CCDC24 GSAP RAP1GAP2 RALGDS LAMP1 THSD1 NABP1 DSE UBR2 GALNT6 CD2AP TTC3 PLXNB3 CHD2 DTNA IL7R HK1 TACSTD2 ZKSCAN1 ISYNA1 ZNF276 ADAMTS1 DHRS7 CNTN1 S100A9 DHX32 WHRN EIF4A1 GIMAP8 SQOR ZNF320 BACE2 TTC14 KDM5B MXI1 DHX40 NCF2 GNAI1 NBAS TRIB2 SPG21 SP100 SLC8B1 ZNF880 WDR26 RPL39 CSTA APP XPR1 MMP17 KBTBD11 ADGRF4 CD47 CCNB1IP1 ADAM15 CEACAM1 BICDL2 USP48 PIK3CB PLK3 ZNF277 COL1A1 WASL MFAP5 ZNFX1 UCHL1 MMP1 THBD MACROD1 AP3B1 INTS13 ZNF281 PARP8 OPA1 SACK1A ANKEF1 MAFK MYBBP1A OCRL SLC4A7 VGLL4 CLCC1 ATG4B PRDX1 DRAM2 HLA-A RNF123 REEP1 ZBED5 MYO5C MSN ABLIM1 MNMIP1 TLE4 ELK4 TNIP1 MCRIP2 CDH8 MLH3 PEAR1 CYP24A1 PPP1R3B FBXL20 RNF149 SMTN RBIS MNT TPST2 RAB9A SUPT3H CCL20 MAPRE3 CHIC2 GOLGA8A GTF2E1 NFKBIA POLI CD86 GSTM3 NHLH2 LAMC2 LGALS3BP MYO1E SH2D5 CASP4 SLC9B2 GALNT18 NT5C2 PIK3R3 CXCL1 MAPK12 TRMT44 YPEL5 PPP1R15A ADAT2 SESN1 KIZ NCKAP5 PARP14 CCNT2 DAPK3 RNF144B ALDOA ZFAND5 ARFGEF1 DPP7 GPSM1 NKTR TRIO DGAT2 HS2ST1 SPRY1 CLBA1 P2RY1 ACAT1 SCOC RNF183 WDR48 TSPAN3 AMMECR1L HBEGF RFTN1 PRPF39 CNOT8 ADSS2 DTX3L PHF21A BTG2 USP14 PPIF QSOX2 DRAM1 IGSF9 YDJC KMT5B GFM1 ISG20L2 STS AMN1 H2BC15 GRB10 TSPAN4 NRDC KLF4 VMP1 CYP27C1 FASTKD2 DSG3 CXCL8 PNRC1 OLA1 ARID4A ADAMTSL4 SATB1 ITGA5 C3 MXD1 CAMSAP2 GMIP CLEC2B TBCEL PLS3 ZNF562 MVP CMAS TOMM20 LZTR1 HSD17B2 IRAK2 GAB2 CPNE7 CFLAR UGCG WNT10B KDM6B HRH1 NALF2 DBNDD1 SLPI AKAP8L PNPLA8 RIOK3 MAP1LC3B URI1 MITF TBC1D2 MACF1 AKIRIN1 TRMT11 CXCL3 ANK2 PRKX NAB1 DAPK1 CDH3 CSF2 EBPL FYB1 TNFRSF10B EDRF1 OTUB2 TRPM7 HIVEP1 NSG1 EPG5 ADCY1 UTP25 HLA-DOA CEACAM19 RHOB CGREF1 CYSTM1 PAPLN FBRSL1 SELENOM ZNF512 MT-ND3 CARD18 DHX58 AK4 UBE2E1 PIBF1 ATOSA PTK2 LRPPRC AASDH PTK6 TIGD1 MCL1 SUMO1 DDR1 SMAD3 DUSP22 SHFL SMARCAD1 PTPN22 ARL14EP GCN1 FTL PLEKHG5 EFHD2 TXLNG PUS7 UGP2 EYS OAF ZNF432 MICAL1 GALNS S100A12 AGO4 UBA6 HCAR2 XPO5 RPS13 CYP27B1 GDNF PAIP2 TMEM102 FAM89A PPP4R1 RIGI NUDT10 NUP42 CHST11 USPL1 ZNF117 BASP1 DIXDC1 RNMT HK2 TUT7 ACTG2 USP25 ZC3H8 FCRLA SCEL DIPK1A ZNF529 SERPINB5 NCDN SLC25A26 CEP83 SESN2 NEIL2 CALCOCO1 ZNF697 C1QTNF1 RIMS3 SACK1B SLC43A2 LRRC27 TSPAN6 APOL2 ARHGAP22 FOSB PLEKHB2 TSPAN5 BHLHE40 ABCC5 FRAS1 ZNF84 NKD2 CFB AMPD3 XDH BRWD3 RBM18 RABGGTB ZDHHC8 ZNF600 PGS1 ZNF846 CPNE8 CHGB EME2 LPAR6 KYAT3 CYBA BRINP1 G0S2 H2BC21 KCTD13 TAB2 SPAG9 RAB11FIP5 ULK3 ZBTB1 ABCC4 GEM SINHCAF MREG DYNC2LI1 DSC2 ZMYM2 USP9X BLCAP TC2N ZDHHC23 LOXL1 ATP11A PLAAT1 PERP TRAK1 VAMP8 ERAP2 TMEM150A CASP10 TRAF5 AUTS2 TRMT5 ZNF550 FAM167A CREBZF EIF1AX CNTNAP4 ID2 QSOX1 CYP4X1 KTN1 NLRP2 SERINC3 TANC2 CFAP298 TDG NADSYN1 SLC35A3 FSTL3 EIF3H GGACT BIRC3 ACP6 F5 VPS33B ACER2 PRKCH VHL SERPINI1 AKR1C2 NCKAP1 VPS50 RRM2B OSMR KPNA1 F11R MRI1 CEBPZ FBXL4 MALL ARL9 ZNF426 ATP6V0E1 UVRAG LARS1 HS3ST3B1 WASHC4 SLC27A2 LUC7L3 SPTBN2 N4BP2L2 DEGS2 SPINK5 NME7 CASP14 RAB10 MXRA7 PODXL2 ENTR1 TRAPPC8 ARHGAP42 KLHL18 TSLP ARIH1 CXCL5 TFRC EPHB2 CD55 FMNL2 OCIAD1 SERPINE1 CBARP RAD50 TMCC3 AKR1C3 ISG20 ANKRD29 TSPAN7 NOTCH3 UBR1 MXD4 TNFAIP3 ZC3H12A COG5 ANTXR2 PPFIA4 BLNK ZNF778 MRNIP ABCA1 ANKRD6 CREB5 RALGAPB SERINC1 GSDMC SAMD12 ETS2 MIGA1 RAB11A
Column: capr-25-0027_supplementary_table_1_suppst1.xlsx-F-_Immortal-Unnamed_2

Genes (2047): NDUFAB1 NOC3L SNX27 SYK MPP3 SPG21 ARRDC2 DGKE ZNF267 MATR3 TMEM69 NUPR1 SLC2A13 WDR19 EXO1 IARS2 TIGAR RAB3IL1 HSPA4 ALDH18A1 MYCBP TTK NFS1 ELL3 BACE1 AHI1 DUSP11 NAF1 RINT1 GALNT18 POLR2F TBC1D8B RNF123 BCCIP ARHGAP42 RAD52 POLR1F NKX1-2 ZNF566 ZNF512 RGS16 ZP3 TRMT44 MTG2 ARL5A LARGE2 WNT9A ASB13 TFRC SLC60A2 ALMS1 BMI1 RWDD4 MACIR MBTD1 CCDC152 G0S2 GALNT14 ARV1 MORC4 CARF THEM6 TMEM38B NUP210 HSPA14 MOCS1 PLAAT1 TRMT1 LDB1 RAC3 AFG2B ACVR2B CYSRT1 C5orf63 LAMTOR4 IKZF5 SPICE1 BIRC3 CHUK AK2 TMEM126A RO60 RRP12 HMGN5 ALPG RPS13 KPNA3 HDHD5 RSBN1L L2HGDH BZW2 TMEM268 CPVL RPL41 TMEM141 PRPF38A DDIAS FRAT2 ZBTB24 GNL3L PEX5 TGDS MTBP POLE3 CNBP LCE1E KIAA1958 BCS1L CCDC59 ERCC8 MRPS26 ACTL10 ECHDC1 RTTN FCSK CEP290 TMT1A WDR75 SOD2 RPAIN PRKAB2 NCR3LG1 NME7 C17orf75 IMP4 MCPH1 ISYNA1 COL27A1 CCNL1 ZFP64 MTHFD2 NEDD1 ARIH2 NIT2 ARRB1 EARS2 ISG20L2 NFKB1 DCAF17 EI24 PGPEP1 SDHD WDR43 UTP4 PCBP4 ZNF337 ERVMER34-1 CAMKK2 PNPT1 RAD51C PARPBP SPDL1 POP1 AARSD1 UBXN11 TP53INP1 ITPR1 SAAL1 REV3L IQANK1 RNF128 EXOSC9 NMB MGA YAE1 ZNF383 USP15 GAL RNF125 GNPNAT1 WDSUB1 MFAP5 COQ8A FRMPD2 SFXN2 KATNB1 NSMCE4A SLC25A25 CEP83 CD46 ATP8A1 RCC2 HOXB2 SS18L2 TTC5 AMER1 ZDHHC23 TSEN2 EPB41L1 HOXB4 SESN2 ZBTB33 FDXR PWP1 ZBTB11 PPIF CLBA1 NR6A1 CCDC138 DHX34 SMPDL3B PPAT POU2F3 IFT172 PPM1D GTF2F2 RMP64 GARNL3 ANKRD22 LYRM4 TXLNG PTDSS1 PDHB FBXW7 ZFP69B DCUN1D4 COG2 RIOK2 TRIM49C RBM19 SLC25A19 RELT SNRPD1 FAM171B GRPEL2 ATR ZNF300 PFKM SORBS1 HS3ST3A1 PPARGC1B ELP2 NSUN4 SUGP2 TRAP1 MYC METTL17 FAM184B PPM1L OLA1 UQCC6 MPV17L MXI1 ERH PPID GABRE RFX5 CLCC1 DHX9 MACROD1 NUCLEOLIN ZBTB12 MYCBP2 AUTS2 LSM12 SRRD USPL1 BACE2 TSN FBL FERRY3 MYO5C ESR2 AGTPBP1 SLC7A2 DENND1A GPD1L MDM4 PNISR SYNGAP1 FBXO25 PTGES3 PDCD2L BAX FOSB PSAT1 CCDC43 ZNF184 HSPA4L ANKMY1 DNAAF2 UBE2V2 FAM81A LINS1 MCAT MIX23 RFX2 NTPCR EIF4EBP3 ESCO1 ZCCHC2 UBP1 PTRH1 CCDC57 UAP1 SULT1A1 TNFAIP3 DDN F2R TDG TAF4B SKIC8 SDR39U1 ZNF331 GLMN JAK3 CPSF1 AUH HDAC2 PFDN2 GTF2H3 MORN2 ABCC5 VPS8 ZNF589 NME1 UBA5 CWC22 MTX3 TBL3 UBE2E2 HSPA9 TUB PHF6 VHL BARX2 DNAH14 SCO1 PPM1K CCNE1 GHR ID3 CNNM1 TRMT5 PM20D2 ANKRD27 ANKRD28 ULK3 ZNF276 U2SURP WDR74 ALG5 HNRNPA3 TRPM7 WRN ZFP1 RAB17 ZNF3 STK26 NEU3 HPDL RHOT2 NEURL4 SUV39H2 KNSTRN ABHD10 KCNQ5 NAA15 HSF2 CUL9 COA5 HSP90AA1 DNA2 ZNF586 CGREF1 SLC25A20 NXT2 RNF144B HELB DGKD ANKRD13B FAR1 DPCD ERO1B ANAPC4 PLS1 SUCLG1 CSE1L GRB10 MRPL39 CCNG1 TLL1 NUP107 BMP2 POLRMT PAPLN RASEF PRPF40A CD320 AFG2A TIMM13 PEMT ETV7 TIGD1 ELK4 PPCDC RGMA GLDC ANK3 MLH3 BEX2 ABCA10 LRFN1 SMN1 NOCT DDX28 PSPC1 PUS7L IPO5 CCNH ODC1 EDEM3 DIS3 NTMT1 TTF2 PPP1CC MTRR DPH5 IL1A SMKR1 SNRNP48 TOMM20 CLNS1A KREMEN2 EIF2B3 CIPC SNX8 RPL39 NDUFAF1 CCT8 TUBGCP4 SURF6 LACTB2 CEP43 TGS1 RRP1 RRP1B TNFRSF8 ZNF248 PSMG4 URI1 ATAT1 MRS2 TNPO1 NUP160 SLC35A3 ABITRAM TRAPPC6A RRM2B FOXRED2 RUMY1 MTNAP1 UCHL3 CDK4 TBC1D31 SPHK1 TSNARE1 NINJ1 ACADL MPHOSPH10 PREPL TXNL4A PRR5 FASTKD2 COL16A1 PCCA PDK1 IL36G DHX15 COBL XRCC2 ECE2 ARRDC4 SNRPB2 ZNF664 SCML2 SPRY1 GRPEL1 PPWD1 ACTR6 RIF1 ANKRD10 RPIA FGFBP3 DMD USP7 ARVCF TAF11 MT-ND6 ABTB2 LRRIQ3 PFKFB2 RCC1 ITGB1BP1 ASS1 DPH2 HSDL2 RPL36A NOL10 TSPAN7 HSD11B2 KRIT1 LRP4 LACTB SNX2 POLR2H TEX10 ST3GAL4 KANSL2 TUBE1 POLR1E KANK3 TAMM41 NARS2 IL12A SLC6A8 TARS3 QSOX2 HSPBAP1 PACC1 D2HGDH ZNF420 SLC5A6 NOM1 PPA1 BTN3A1 NOAZFP DUS3L METTL8 HOXA9 GTF3C4 JTB CEL GIN1 NEIL2 ZNF639 MRRF TEAD4 USP36 ELAPOR1 MRPS2 ZDHHC6 GTF3A BIK SLC19A2 NIF3L1 TNFSF15 SLC16A9 ING3 THOP1 KLHL8 RDH10 CYP4F2 COQ3 GPAM RPF1 COPS2 NUDT11 PCCB XPOT TDRD3 SLC27A5 SUPV3L1 PXK TMEM67 LETMD1 ADSL XPA TGIF2 CMTM8 TRMT11 TRIAP1 TYW2 BTG2 TMEM97 FBXO45 PES1 ORC4 EZH1 METTL5 RASGRF2 MAL2 KLHDC4 CCDC34 MCEE PACRGL PAX9 EML4 TRIM43 INTU EIF3J IPO7 RBM28 ZNF732 ATP11C PCNP SMIM8 CHCHD6 IDH3B SSBP4 RBMS1 MCRIP2 SHANK3 MRPL27 ACADM SFXN1 CNOT6 MARS2 NFKBIA HES7 NT5DC2 DDX41 SLC37A4 TRIM65 SESN1 MYNN MTERF4 HOMER2 SRFBP1 USP16 CES3 ARGLU1 P2RX5 PNO1 RUNX2 NUP153 ESPN TRMT61B KPNA5 ANP32B GRAMD4 LARS1 CENPP SLC19A1 TYW3 ANKRD18A FAM161A TOP2B DCUN1D5 DPYSL4 CTU2 MTERF3 TTLL12 ISM1 AMIGO2 ZNF587B HSPE1 TSPAN6 SORD EXOC6 MYLIP PLTP CARNMT1 TTF1 SLC35F2 SLCO5A1 SEH1L EBLN2 TMEM161B KRR1 CEBPZ ZNF354B NOP58 POLG2 MRPL19 CNST LRRC58 RMND5A NOP56 PAXBP1 DCAF1 CCDC78 FAM13A QDPR SLC25A37 ARFGEF3 GDF15 PDSS1 CYCS CDK8 IQCK PMPCA PRR7 CNPY2 DDX5 APEX1 DDAH1 NDUFAF4 ORC3 ENKD1 ICE2 SLC25A36 ACAT1 ZNF783 CWC27 PDXK CEP152 RNF169 DIS3L CBX3 VMP1 ATP6V1A ARFGAP1 MAP3K14 FBXL4 IFRD1 OCIAD1 VWA2 SPATA13 ZNF74 MLKL SVEP1 PHYKPL LZTFL1 N4BP2L2 CDKN2A ZBTB26 TEFM PRPS2 TSPAN4 BLOC1S2 MLLT10 WRAP73 DNAJA3 PRMT3 SCARB1 HDDC3 FBXO44 C8orf33 PSMA2 TRIB1 ATP5PB ASNSD1 NPHP4 DBT FAM169A PRELID3B PRPF38B LYPLAL1 MED6 TIMM8A TMEM33 NPM1 XPO1 MED28 PTBP2 PRDM15 SPRTN HIBCH ZC3H15 PRKAB1 MCC NEURL2 ITPA LBR POLR1G MTO1 SLC25A22 CDK10 NIFK THY1 CLP1 DHODH YRDC TRIM24 IFT56 PLA2G12A BCAS2 TYSND1 TM7SF3 CC2D2A GIGYF1 UBN2 RADX XPO5 ZNF587 SIAH2 HEATR3 CLDN11 PHF14 AGK RPRD1A SLC35E4 ZCCHC10 EFCAB7 SH2D5 ORC6 PEX1 SLC25A12 CYFIP2 ARAP1 CFAP69 HMG20A PNKD FBXW9 TFDP2 RRAD ACBD6 NMD3 CCDC14 CLK4 RB1CC1 NSUN6 URB1 POLR3G TMOD2 PANK1 TSR1 PEX3 DPY19L3 MAK16 GTF2E2 TRIM48 MGME1 SFSWAP SMG1 MTPAP EMC2 RINL BLTP3A PGAP1 TCP1 QTRT2 MCU DTWD1 DDHD1 TLE4 ZDHHC21 NFATC3 MRI1 MRPS22 RNASEH2B AMN1 ZNF814 RCCD1 LIMS1 FAM229B CEP85 ANKRD46 ZBTB25 LRRC1 UTP15 NDC1 TRAF5 MMACHC AHCTF1 KLHL18 CDHR3 CALML4 SNX13 MECOM MRPS25 FAM13C RIOX2 STK39 ZNF296 HCAR2 SRP72 DOCK3 DPH1 FSAF1 MNS1 METTL21A APIP PLEKHA8 TRNT1 IPO8 MACC1 MRPS18B ZNF326 ADAT2 TASOR2 BLNK CRY1 TTC14 ZFC3H1 TRIM64B CYP4F3 CLUH ACAP3 SLC25A15 INO80B MRPL35 SLC25A10 DHX33 MDN1 SLC7A8 TMEM186 TIFA MTFR2 DUSP12 EXPH5 RRP8 RBM39 MPLKIP ENGASE SLC25A33 IQCB1 THOC5 PPIL4 CUL2 PTPRJ KIAA1586 ESD SMARCAD1 UTP23 THOC1 KLRG1 BRD3 LIF ANK2 UGT8 HS3ST3B1 VWDE LRRC8B THUMPD2 ABCF2 DDX1 ODR4 CLPX ZNF460 NOL8 SFMBT2 TXNRD1 PARP8 BRIX1 MIPOL1 ZNF883 STC2 FMNL2 PRDX1 SAXO6 FKBP11 MAPK8 YTHDC2 SH3BGRL2 AKAP1 TBC1D30 LRRC61 FUBP1 MAP7D2 PPIP5K2 JADE1 ZCCHC7 CCP110 SDHAF3 LCOR ITGA4 COPS7A MTG1 ZNF215 MRPL16 VCAN UNC93B1 MTR FOXQ1 TRAF4 CLDN7 WNT10B HOXA5 ORC2 CATSPERG ITGAM RPAP3 CITED2 HMGN1 RBM25 CELF2 GEMIN2 TRMT61A OMA1 MRNIP GNPDA2 IPMK EIF4EBP1 DNAJC19 TRIM49 NAA25 GPR63 VDAC1 METTL26 RSAD1 KICS2 HLA-DOA TENT2 CEP76 MAMDC4 NHERF2 SLC25A27 E2F5 NPL THAP12 ANKH SMIM13 RPS6KL1 METTL3 LARP1B CACHD1 PFDN4 ZNF789 SORBS2 FCF1 AKAP19 ARHGAP22 RFC4 EFHC1 STEAP2 UTP20 USP45 RBPJ KAT2A MIPEP NAMPT PHB2 NEK5 EIF3M ZNF286A SMC6 CNNM3 ZNF205 GGA2 WDR77 CPNE7 LTA4H DIAPH2 C6orf141 GRSF1 AGPAT5 METAP1 PRMT6 RALGDS ATPAF1 DHX37 RFTN1 SELENOI TSLIG3B GCFC2 CMTM4 UBE3D UTP18 FDXACB1 RUFY3 IMP3 MTIF2 PNN ZNF202 HMGB1 SPTBN2 ABCD3 SNRPE EIF4A1 TOP1MT DNAI3 STRBP GCAT CEPT1 LONRF1 RPF2 CCDC74A POLR3E ABCB7 CAMKMT FAM185A NDUFAF7 TTC27 NEIL3 LMLN PCNA GRB14 CDKL1 TOMM34 APTX LACC1 NLN TGFBRAP1 HOXA11 GTF2E1 SLC18B1 JPH1 NFKBIE DYRK3 ISL1 MRPS34 MEX3A HACL1 MRPL18 FZD3 PUM3 PCSK6 RHBDF2 NUDCD2 SNU13 LAGE3 TUBD1 FIGNL1 LIPT1 CXADR TMC5 SLCO4A1 EMG1 ZNF26 INPP5D GJB4 PCOLCE2 CYB5D1 RNF44 ACP6 SAMD12 ZNF37A ICA1 ENOSF1 ARMC10 UPF3B PWP2 NUP62CL TSLIG3A TCERG1 RALGAPA2 LSG1 PDHX UNG SLC4A11 FTL VWA8 SREK1 OXNAD1 DDI2 SLC1A3 PDZD2 ZNF740 STS DHX40 TTLL4 MAN2A2 GXYLT2 TET3 RBBP9 PLK4 IRAK1BP1 NAE1 PTGES2 CDH8 CROCC ATP6V0E2 MIOS TSEN15 SLC43A3 LAMA4 NFXL1 SETMAR RCHY1 TRUB2 HAUS3 P4HTM LRRC7 DESI1 SNAI3 DPP7 MRPL34 RUVBL1 CDIN1 REV1 COIL BORA DEPDC7 RIPPLY2 ZNF239 PAX8 CBR4 PCID2 NPM3 LTV1 MIS18BP1 MRPL3 NT5C3B TFB2M SSB COG6 GYG1 WNT10A WDR90 AP3S1 CCNJ GAA LYAR GATC NUDT12 PDE12 ANKLE1 PLK3 SLC9B2 DCP2 NMNAT3 STEAP1 ZNF860 LUC7L3 UIMC1 SNAPC4 SS18L1 RBL2 LSM6 CADPS2 PTMA WDR36 GSTM1 ARG2 ME2 MAPK12 FAM117B RRP9 MITF PALB2 RHOQ ZBED3 ANKRD6 POLG FBXO41 ORMDL1 EBPL SLC25A32 HOXB3 NUP42 POLR1D PINX1 MTERF1 NOPCHAP1 GMNN PATZ1 WDR46 SLC29A3 TNFRSF10A GSTM3 SPEF2 NUP35 DMTF1 PPIG MVB12B ISCU PDP2 TRIM35 RAPGEF5 BTN3A2 NADK2 RFXAP TRIM9 NEFM NBEAL2 HAUS6 PWWP2B DNAAF5 HNRNPD BUD23 LDHB AEBP2 HOXA10 PCMTD2 AP1S1 THUMPD1 UVRAG MYBBP1A NUP54 EFHD2 GADD45A CD70 SMAD5 UNKL HSPA1B TAF1B CFAP298 SLC68A1 MRE11 RRP15 TAF1C CASP8 TOMM22 DYNC2LI1 CCDC66 TPRKB ITPRIPL2 FNBP4 PDS5B OAF WDR89 GGCT GALNT11 ADH5 POLR1H AASDHPPT EDC4 ZCCHC14 PRKX PSD3 CCT2 RAB40C BTAF1 LIAS DYM NGLY1 ANAPC5 BKGD EPB41 BEND3 RPUSD4 ANK1 CHCHD7 RPP40 ERI2 TMA16 ACER2 FGF1 PYCR1 SHQ1 RHOBTB3 SUMO1 PLCB2 ABCE1 UTP25 MRPL48 DFFB MRPL4 ATF3 MTHFD1L G3BP1 VPS50 EIF1AX FLAD1 DOT1L PRPF39 RCAN1 MYBL1 SCLY MRPS35 RFX7 NAPB ZCCHC4 OTUD3 MRPS27 FAM216A POLL SMC3 ASNS ZNF114 JMY TEX9 ESRP2 PALD1 KIF2A DTX4 WDR35 NR1D2 CSTF3 MLLT3 IL27RA NUDT21 IL18 CCDC150 ESF1 CYRIB MCOLN2 SECISBP2 LIN9 MND1 ZNF782 RABGGTB FIZ1 TUFM SRSF7 GLT8D1 NAT10 BAG2 LRRC47 MTF2 KITLG ZNF195 STEAP3 STAMBPL1 CIAO2A AEN NOL7 RFK KIF9 XYLB EPRS1 LYSMD2 ZMYM2 KLHL24 RMDN2 PTPRU TEX30 NUFIP1 KLRG2 LSM7 ISCA1 RPS3A SBNO1 MRM3 PGAM5 FASTKD5 SLC33A2 OCIAD2 OPA1 TRIM49B PGS1 BAZ1A YDJC MRPS30 AMPD2 THG1L WDR3 THADA FAM167A ZNF705A KYAT3 RAB3IP COA7 ATF7IP2 SFXN4 NUP43 DCAF16 FOXN2 ALG6 SETD6 CAPN6 ZBTB37 SCAMP1 DHX32 RTRAF SERPINF1 ASAP1 OXSM SFT2D1 PABPN1 PPIL1 NUP37 KRI1 WARS2 CCDC77 PROCR PUS1 DIMT1 TMEM70 CDC7 GIT1 GLS2 THNSL1 PRMT5 DLD GOT2 DDX55 SRSF11 PRIM1 OXCT1 NDUFAF2 CREBZF RABEPK INTS10 THOC2 TUBGCP6 POP5 SLC34A2 SMYD2 JRK STXBP4 TIMM21 USP49 RHPN1 LARS2 ZNF704 NOL9 CPT1A PLA2G4A DUS1L C9orf78 HILPDA SETDB2 ZNF614 PHLDB3 BID ZNF283 OTP NAA16 RIOK1 DKC1 NOP14 DTX2 TANGO6 PUS7 SLC29A2 RBM18 SCAI NOLC1 ATG4C PODXL2 HAGHL MCCC2 VCPKMT DDX21 NRP2 KDM4E JMJD4 DTD2 PSTPIP2 EXOSC2 EIF4A2 PPT2 CMSS1 GLS SRP19 MTRES1 FAM162A SHPRH GEMIN4 EPCAM WDR12 FBRSL1 ZNF598 RASL11B GRN ZNF529 VMA21 HNRNPDL GNAZ C1QBP AP3M2 DDX51 DNTTIP2 COX15 MOSPD1 ENOPH1 ADSS2 TTC3 PER1 CFAP97 PGRMC1 MTCL1 DENND4B MIER1 ZNF561 RARS1 SHLD2 HOXA3 ZNF146 ZNF302 TMEM68 TAF1A LSM11 RFC3 MAP6D1 B9D1 PYCR3 TMTC4 CCNT2 HSPH1 DDX49 IFFO1 PPT1 NOL6 TRMU KBTBD8 FBXO22 FASTKD1 GLRX3 HS2ST1 C5orf22 RGS12 RMND1 L3HYPDH BMAL2 UBIAD1 DRAM2 MPHOSPH6 RTN4IP1 CD2AP GTF2H1 ZNHIT6 RLIG1 TRDMT1 ARK2C RNMT BCL11A NDUFAF6 HSPD1 SLC7A6 TNFSF9 AIRIM HMGA1 NLRP2 PSMG1 LRPPRC TMEM144 SLC35G1 PTPN2 TDRP POC5 ZNF551 JMJD7-PLA2G4B MYSM1 SPRR1A IFTAP PDCD5 GTPBP4 ZCRB1 ZNF571 EED SCN2A MTAP PRSS21 ZSCAN4 MNT SIRAL2 CYP2U1 OTUD6B ENTR1 B4GAT1 CCDC85B MAGOHB TBC1D4 AMDHD2 KATNA1 TUSC2 TMEM123 PSMG2 RBM45 EPHX4 NKTR AGPS SERGEF FAN1 GTPBP3 ERCC3 MRPL2 PALM2AKAP2 ALDH1B1 ST6GAL1 MAFK NOP2 UTP3 TUT4 KRTCAP3 DRC9 TPP2 ZBTB44 CEP95 SMARCC1 DDX10 FOXA1 ANP32A TFAM FXN LRFN4 TOMM70 SYTL2 ISOC2 TFAP4 PFDN6 SETD4 EIF2S3B UTP6 CNTNAP2 ADARB1 TBK1 PIDD1 PGM2 SNAPC5 DDX31 CHCHD4 RCL1 PUDP CBR1 LYRM7 PNP LONP1 TLR3 DBF4 ABHD14B MTFMT TMEM120B COPRS RFESD GART POLE2 HEMK2 CISD1 ZNF891 CD83 PAICS ZNF706 AFG3L2 ATG16L2 KCNG1 LCE1B GLB1L2 CUTC IGFL3 NCDN TSC22D3 ARL9 NHP2 YARS2 C12orf60 SAMD10 CDK20 ZNF121 REXO2 ZNF692 STOM NHLH2 TAF1D CERS6 NBN PUSL1 TRUB1 VRK1 EEF1E1 CNNM2 ACTR3B MXD1 ESCO2 SUGCT CEP85L LRRC38 BOD1 DHX35 ELAC2 CCT6A NSMAF ARL14EP PFAS RBM26 PRDX3 ZNF721 EXOSC3 CHST11 METTL1 PROSER1 DDX11 TAF9B DDX17 SUPT3H RIDA PLD6 NOP16 CNTNAP4 SACS NDUFAF5 PMS1 DYRK2 UCHL5 IMMP2L GSPT1 PLCL2 PPM1A CPXCR1 ALG8 CDK5RAP1 AGBL5 MRPL15 IMPDH1 DSCC1 SSBP1 GNPDA1 WDR81 TIMM17A PASK NSA2 ADGRE2 POLR3B WDR73 MTUS1 ARMC6 FANCL EXOSC5 XKR9 VGLL4 EDA2R SMPD2 RPGRIP1L SUCLA2 TIMCC WHRN TAP2 KLHL23 GEMIN5 IPO11 TAF5 TBC1D15 MRPS31 SYNCRIP DAZAP1 PPP1R12B GTPBP10 MARK2 CNOT7 ZMIZ2 KIF18B ORC5 LAPTM4B THAP4 MOK DPH6 CCDC86 E2F7 WDR17 UCHL1 MLST8 SMIM11 CHKA CEP68 CSPP1 GPT2 TIMM44 AARS2 RAVER2 PEX2 DDX20 SNX5 YBX3 PTCD2 ACAD8 TTC39C PNPLA3 POLR1B RXYLT1 PTCD3 SFPQ SLC27A2 MCCC1 CHORDC1 HEATR1 HOMER1 SP110 KLF15 RPGR DNAJC2 EDRF1 LIG3 DGLUCY SYDE2 ISOC1 NUDT4 MROH6 DENND11 TMEM201 PDCD11 CCNB1IP1 MBLAC2 TMEM50B TIMM50 INTS13 AK6 PTGR2 BTG3 CLDN15 GNL2 ZNF451 WASF3 ZRANB2 STARD7 MPHOSPH9 ERICH1 IPO4 SDAD1 GPHN ADA RAB12 APOO FLRT2 PIK3C3 RABL2B SURF2 ATG2B RDH13 IVD HSD17B8 ZNF778 TSFM SEMA3G TIPRL RABEP1 ANGEL1 ALKBH1 OLR1 TMEM177 AIMP1 DDX18 PAIP2 ATP6V1C1 PIK3R3 PLCH2 PA2G4 TAB3 COMTD1 VCF2 NOA1 GAR1 OSBPL1A WDR4 TMEM243 NADSYN1 IARS1 DNAJC6 SENP6 ZNF774 DPM1 QTRT1 UMPS ALDH5A1 INSYN2A ASCC3 DNAJA1 PISD METTL15 RITA1 SLC25A13 NFE2L3 GSE1 REXO4 KDM1A PRMT1 LYPLA1 DUSP2 POLR3D BCAT1 RSL1D1 MICALL2 HTRA2 BBC3 KLHL17 COX10 CNKSR3 DNAJC24 SRPK1 CDC40 ZNF124 SRSF5 ZKSCAN8 CAMSAP1 RASL11A MDM2 CHD7 DCAF4 DESI2 PSMG3 GASK1B TMEM150A AMZ2 NOL11 MRPL21 ZC3H8 RFNG HOOK1 PEG10 GFM1 ZNF493 TARBP1 MARVELD3 DNAJC12 SPATA18 PAPOLA SRSF10 CCDC3 PHF10 PAK1IP1 GUF1 ZNF584 CCDC88C MTURN ABCC4 PIM2 CCN1 KAZN GCDH ZNF644 TFB1M NAA50 AASDH AP1AR ZNF33A HGFAC DDX46 NKAPD1 GOLGA8A CFAP92 F5 LRP3 KHDC4 DEAF1 EIF5 GPX3 PAXX NLE1 FUS GNL3 PDE8A SPR ZMAT3 SLC25A26 GPRASP3 PDIK1L CASP10 ZNF770 NAB1 AGAP1 MRPL42 FASTKD3 PRKCE EIF2A PDCD2 CMBL ATXN7L2 TENT5A USP2 RANGAP1 NUDT5 LIMD1 POLR1C POLR3K SINHCAF CDCA7 MRPS9 DPYSL3 CYB5R4 TATDN1 SLC45A3 UFSP2 DRAM1 MZF1 ADAMTS17 SNRPF ECSIT KDM2B MTX2 ABHD18 GLRB CYB5A PIBF1 MMAA TRMT10C ATAD5 OGT SLC39A11 SLC6A6 LRRC27 CPAP ANKS6 PEPD RBBP6
Column: capr-25-0027_supplementary_table_1_suppst1.xlsx-F-_Immortal-Unnamed_3

Paper: PMC13040214 (part 2 of 3)
